Paper: PMC13537500
Gene lists read by software from the paper's tables and supplementary files (Rummagene). Names were converted to human gene symbols, whatever the organism studied; row order is not kept.

Column: v1.xml-Table_2-Nearest_Gene
Genes (10): APOE, ATP2B4, CNTN5, DPP6, E2F7, MARK4, NECTIN2, NFIA, NKAIN2, PLK2

Column: v1.xml-Table_3-Protein-coding_Gene
Genes (15): APOC1, APOC2, APOC4, APOE, BCAM, BLOC1S3, CLASRP, CLPTM1, MS4A2, NECTIN2, NKPD1, PVR, TOMM40, TRAPPC6A, ZNF225
